Paper: PMC13575156 (part 7 of 18)
Source: Rummagene, which extracts columns of genes from supplementary tables. Genes are given as human symbols even where the study used another organism, and not in the table's order.

Column: 42003_2026_10802_MOESM4_ESM.xlsx-ts_e37CPISVZ_results-Unnamed_1
Genes (1822): MYT1L, GRM7, FOXJ3, ICAM1, SLC38A1, ADD2, ZDHHC14, CA11, NELL2, PPP1R1B, DPF1, SHISAL1, GABRB2, MROH1, CERS1, GARNL3, DUSP5, OPCML, PRRT4, ZDHHC22, PGBD5, PRSS23, RASL11B, AP4S1, DOK5, RAB11FIP4, MAP2K6, PSMF1, KIF3B, DLG2, PPM1E, GPR22, MGAT4A, RASGRF2, SHISA6, MFSD6, ARHGAP6, NME2, DIP2C, SKI, STX11, LRP1B, FAM135B, CYTH3, LYPD3, KIF3C, CNTNAP1, CAMSAP2, GABRA1, MATN1, FOSL2, PKIA, TRAPPC3, CCDC82, SGMS1, PAK6, INSYN2A, SMIM17, RBM11, PIK3CD, RFESD, CNIH3, NTRK2, FCRL6, CHGA, SPACA1, ATP6AP2, B3GALT2, RAP1GAP2, MCU, SNAP25, TERT, FAR2, FAM163B, CPD, LONRF1, CORO1A, ACSS3, LOX, VPS50, COL25A1, ZNRF2, EHBP1, NEFM, RHOB, CCDC160, DOP1B, KIF3A, GALNT13, TMEM240, TMEM150C, HTATIP2, PABPC5, TANC2, EMC2, PAFAH1B2, GAS7, PRKAA2, STMN2, USP35, SLC19A2, CNTN3, OIP5, TLCD3B, FHL1, RNF32, GRM3, EXTL2, ABI3BP, RPRM, CTNND2, SLC26A4, CEP170B, TARS3, MAP2K1, STAU2, SUMO3, MDGA2, SLC25A12, ZNF624, CPEB2, C1QL3, SBDS, CCDC169, TENT4B, FRMD6, GLP1R, CNTN4, CACNA1B, YWHAZ, DOC2A, CSMD3, AIG1, BBS5, RAP1GDS1, FXN, SLCO4C1, PNPLA3, STXBP1, CDKL1, PTH1R, MIA3, ADGRA1, ADCY5, TRAPPC9, SESTD1, THEM6, TMEM151B, VXN, SHTN1, KIAA0408, WDR86, FRMPD4, NEO1, VMA21, LNX1, AGPAT3, FABP1, PAQR3, ACAT1, KCNIP2, HCRTR2, PIK3R5, ORMDL1, KHDRBS3, KIF5A, DLEC1, FOCAD, TBC1D30, KLHL14, F12, TMOD1, TMEM117, DGKD, TMEM145, PRMT8, BEAN1, KCNC3, ERRFI1, GPR160, BEND6, NR3C2, SLITRK5, MX2, FGF18, FAT3, ATP6AP1, AMER3, EPHA6, GPR12, DUSP8, ANK2, GNB1, SUCLA2, HS6ST1, PLPPR5, LRRC3, SCG5, SCN2B, FBP1, CACNA1C, CCDC184, GPR85, PRKCB, VAPA, YWHAG, HCN4, STXBP5L, SYNGR3, FER, SHOC2, HMGCS1, KCNJ4, GAL3ST3, COTL1, FAM135A, ZDHHC2, PLPPR1, CLEC4A, TRMT5, ARPP21, CAMK4, RNF19B, MMP16, XBP1, NAPG, TRPC7, PHYHIPL, ZBTB18, PLGRKT, IFT57, MAP1LC3A, LRRN2, COQ10A, HORMAD1, TPBG, ENOX1, FMN2, VWC2L, RAPGEF5, KBTBD12, SLC25A14, ADAMTS3, SYBU, ARHGEF3, TMEM17, NQO2, KCNK12, ATP1B1, GCAT, CHP2, SLC6A7, CDH20, TMEM63B, PFKP, ST6GAL2, DCLK1, ARRDC1, CAB39, AGAP2, SLC7A4, SHISA9, PLCB1, CAMK1, PLPPR4, JAKMIP3, MYH4, ZNF148, MICAL2, CADM4, MBP, CSRNP3, DLAT, RNF182, DGKI, DYDC1, GPM6A, COL8A1, B4GALT5, LPCAT1, TMEM69, GABBR2, STXBP5, KLF9, VSTM5, CNRIP1, DCAF6, FKBP1B, TXNRD3, WDR7, UCK2, CACNA1A, NRG3, SLC1A6, ADPGK, COL22A1, NECAP1, SCHIP1, NTN4, OSBPL10, RAB2A, MAP2K4, KCTD17, NSF, GFRA1, RPP30, LY6E, LRRC55, BEX1, SOBP, CYP27C1, CIPC, NWD2, FAM171A1, ADCY8, CAMK2A, VSX1, DRP2, LRRC20, IFT25, GCC2, GRIA3, STRBP, GSTO2, ZDHHC6, RAB26, CHMP2B, ZEB2, BRMS1L, DBX2, CMIP, OCIAD1, SLC4A3, GABRA4, AKAP11, TSHZ3, PTGS2, ATP6V0B, GRID2, MCTP1, PPP1R14C, FAM20C, UAP1, TIPRL, GPRIN2, ARHGAP23, ARMC8, SLC9A6, B4GALT4, ZNF329, RNF157, ATP6V0D1, PPP2R2D, PRKAR1B, ATP2B1, DAW1, MAPK8, PCDH19, ASB8, TNR, ELAPOR2, SLC41A2, BLCAP, PHF24, CHST8, CSPG5, MAMLD1, MPPED1, PRKCE, SCX, IFFO2, MEF2C, TMEM65, ZNF786, CPVL, CACNA1I, EXTL1, UFM1, STARD4, ST8SIA3, DTD1, PSD, SLC12A5, FABP3, ELOVL1, TMC7, SNX10, DENND2C, RASGEF1A, RHOD, B3GALNT1, F8, MAP1A, SHFL, VMO1, MYCN, RERG, YWHAB, CRIP2, ARHGEF38, KCNK3, MMUT, CYRIB, ABCA5, P2RX6, AFF3, GABRB3, RIT2, STARD3NL, DLGAP2, DLK2, RGS7BP, NAV3, KLC1, PCDH20, ATL1, CACNA2D1, CPLX3, SPHKAP, ADCY7, KCNH3, TRUB1, PKP4, GPR150, PREP, IRAK1BP1, PLEKHA1, GPD2, HARS1, RNF2, DRD1, DUSP2, MTX2, RAB18, GPR37, UGCG, TBC1D8, SERPINE3, ARMC6, VEZT, FASTKD2, TP63, CCDC112, ETFBKMT, TCEAL3, PPARGC1A, ARPC5, HS3ST2, EEF1A2, SNAP91, S1PR2, MARCHF4, LIN7C, RUNDC3B, ATP2A2, TBKBP1, UNC5C, TMEM9B, PAQR9, C1QBP, VPS26C, TPPP, ARFIP2, ITFG1, INKA1, MAPK8IP3, NAMPT, AK1, NOCT, RCBTB2, DTX4, TDRKH, LRCH1, LPAR6, ARF3, FRMPD1, CHORDC1, NEXMIF, GABRA5, ITGB1BP1, SH3GL2, UTP6, SSBP2, NREP, CHRM2, PACC1, LGALSL, SNX16, JAKMIP2, SYN1, RELCH, ITLN1, NTPCR, PLCXD2, ACACA, APP, B4GALT6, CUL1, ZDHHC17, NPTXR, TNNT1, PDE4B, APBB1, CAP2, LRRC8C, TSPAN17, SLC24A2, SULF2, CRP, MED13L, MSRA, PPFIBP1, GRIN2B, EXOC6B, FAM171A2, ATCAY, NETO2, USP33, GAB2, PPP1R21, TRHDE, PPP1R13B, FHOD3, REV3L, CNKSR3, SEPTIN11, TEC, EPCAM, HIP1R, BRINP1, NDFIP2, CDIPT, KLHL1, ENGASE, TRPV2, SLITRK3, ELAPOR1, MIOS, GPR27, YIF1A, ERC2, TMCC2, TRMT9B, GPR180, CYP4X1, MAPT, ADA, PTH2R, MATK, RRAGD, RNF145, CPNE8, UBE2QL1, SIAH2, TP53I11, PTGES2, BBS10, SMARCA1, ISLR2, TUBB4A, SC5D, SERPINB8, RRAGB, OMG, TDRD12, OSBPL5, DACT1, STX1B, NUDT13, PRDM8, CLSTN3, AHR, EPB41L1, HS3ST5, PPFIA4, NTM, TTC23L, ATAT1, PPM1H, GLIS3, LRTM2, MRPL18, ATRNL1, RTN1, DCN, SPRYD3, NAPA, DPYSL2, KLHL32, ZNF697, CCKBR, LRRC8B, METTL2B, NDRG3, SLC12A8, SLC38A7, DUSP26, TCEAL1, DNM1L, SNX27, CDKL5, CCDC32, NRXN2, MAS1, SPATA9, RABGEF1, NUDT10, KCNS1, OLFM1, XKR4, HECTD2, QRFPR, BLVRA, TMEM74B, KERA, EXOC5, SRGAP1, CLMP, DNM3, STOML1, CHSY3, WWP1, KCTD13, TBC1D19, DNAJC12, GRINA, CHMP7, STYK1, CAMK2G, METTL24, EIF4E3, YBX2, TSPYL5, RDH12, NUDT4, ANKRD44, LIN28B, NEUROD6, TRIM2, SYNGAP1, FRZB, ACSL3, FASN, KCNA6, TTC13, VPS13A, KIT, HPN, MCPH1, INPP5J, CALN1, AAGAB, PHYHIP, AKAP12, RRP15, CYP26B1, NCKAP1, L3MBTL3, CDH18, CFAP97, RABEPK, PALM3, HCN2, SATB2, RNF112, B4GALT2, DISP2, NAXE, KATNAL1, NOTUM, ARHGAP33, GRB2, ELFN2, YEATS4, CCDC149, ACOT7, SULT4A1, NPHS2, MAL2, CFAP221, LRRC69, EID2, FBXO45, FAM131C, ITPR1, RGL1, DNAJB2, TRPM3, FAM124A, RAB27B, NECTIN3, STMN4, MGAT4B, NCALD, STX7, LRFN1, GPC5, CMBL, BCL3, CADM2, ACTN2, RPAP2, CNTNAP3, FBXO41, PTK2B, KIF1B, JKAMP, LINGO2, INHBA, MTUS2, NRSN2, NCAM2, SERINC2, DLG3, HS3ST4, FOXK1, AASDHPPT, SAMD8, NPAS2, SERINC1, FNTB, FBXW11, OSGIN2, SECISBP2L, XPR1, ZNF641, SPTAN1, ZNF365, FCHSD2, TRPC5, ATP9A, YPEL4, TADA2A, ANK1, BBC3, SERPINI1, HOMER2, DLG1, ETHE1, ADAM11, PHACTR1, PRKACB, ABHD2, PHLPP2, CACNG8, FLACC1, RASGRP1, DAB2, ZFYVE9, PARD6A, TNS2, STUM, PRELID3A, SEZ6L2, CCDC116, BMPER, SAMD9L, ZDHHC24, RAB10, COCH, UBE2O, KLHL18, APBA1, KIAA0825, FAF1, GLS2, RAB14, ETF1, DYNC1LI1, OXCT1, GRIN3A, THY1, UBE2W, BCORL1, TSPOAP1, NLRP1, UST, DYRK2, NETO1, NEDD9, ARHGDIB, GRP, BAALC, NRG2, PPP2CA, CGREF1, ANKMY2, GALNT9, DNAJC6, HOOK1, TMEM74, BAIAP2, GALNT3, NR3C1, VWA8, KCNJ11, PDZD2, KCNC4, PPP2R5B, GLRA2, EPHA10, DSC2, CLIP4, ARHGAP44, ARHGAP22, CNTN6, FSD1L, LDLRAD4, SBF2, PITRM1, CADPS, ING2, FAM199X, ACVR1C, ATP6V1B2, ATIC, SYNGR1, RDH13, ETS2, INTS12, INPP4A, DEPTOR, EML1, DR1, CACNA1E, SLC29A2, TAOK3, EVI5L, ZNF713, SMIM13, SLITRK1, PTPRE, ZYG11B, NLGN4X, MGAT5, NCOA1, ARFGEF3, TENM2, TTL, CIBAR1, AP2B1, WDR47, ARL6IP5, SGCG, ARAP2, TTC9, FBLL1, SLC8A1, MAPRE2, NIPAL4, GRM5, SERP2, SHISA4, ZNF584, FAM43B, MRPL19, SEMA3A, CCN3, DCUN1D4, MOB4, TIMM44, RGS7, RBM24, ATAD1, ITPK1, RHBDF2, ADGRL3, OLFM2, AMDHD1, LMTK2, RUNX2, ABCC4, PRR16, SYT3, PPP1R9A, ARRB1, HMGCR, WWC2, TOMM70, AGBL3, SNX13, SOWAHB, KCNK9, KCNJ3, ACAT2, HRAS, HK1, UNC13A, MAP1B, GDAP2, GPRASP3, NSG1, NAPB, KCNQ2, LARP4B, PDE1A, BASP1, STOM, CREB3L3, DAB1, GPR26, PTPRK, ZNF385B, CHRM1, SYN3, GBA1, RUNX1T1, CDS1, NARS1, ABHD8, BACE1, KCNQ4, RGS4, SGCD, LMO7, VWA5B2, TRPM4, MTURN, WASF1, REV1, PANX2, EIF4A2, LARP1B, CARMIL2, ASCC3, CNTN1, GDAP1, DAAM1, ZNF248, HSPB3, NCDN, STAMBPL1, CAMK2B, RSPH4A, BLTP1, SUSD4, HECW1, RAI2, TMOD3, PSMD1, EXOC2, ATP6V0A1, TBC1D16, CLEC2L, GPR155, LPGAT1, SMS, KLF6, SIGLEC15, THRA, KLHL23, SPATA7, RAB11A, NEURL1, NTRK3, SLC25A17, LRATD2, PKDCC, BCL2, LRFN2, VASH2, KCNV1, GABRA3, ACVR1, ZFP30, RASL10A, KPNA3, SOX5, RSPO3, TBX21, SPON2, QDPR, CCDC183, GOLT1B, JPH1, PLPP7, ZDHHC23, RIMS3, LYSMD2, RHOU, CAMKK2, RBMS1, ADCY1, SRPK2, PPP2R1A, SCD5, CCDC71L, GRIN2A, RORB, RAB3A, EEF1AKMT4, SLC6A6, CLVS1, CYRIA, KIFC2, EML4, NEBL, FBXL17, EDEM3, JAKMIP1, PRR7, TSC22D3, CDV3, NGEF, NUDT16, PEDS1, NCS1, BHLHE22, SLC35F2, FKBP1A, ISYNA1, PRDM12, RTN4RL1, RUSC2, DLC1, SASH1, SEC11C, NAGPA, RTL5, TRIM58, CXADR, GABRG2, ANKS1B, FARSB, GOLM2, GPATCH2, RYR2, INA, MMP24, GDPD5, YDJC, LRRC73, RIMBP2, DNAJC28, EPM2A, ABCA9, COL1A1, SLC25A4, CPNE6, GUCY1A2, NDEL1, STXBP3, SLC7A14, CDKAL1, FHL3, RAB3D, PPARGC1B, SLCO3A1, SPTBN2, ZC3H12B, MTRES1, RCAN1, NDRG4, SERPINB1, AP2A1, ZDBF2, AGTPBP1, CACNB4, SCN9A, SLC16A14, OSBPL1A, SLC30A4, KCNH5, NPEPPS, KBTBD11, TENM1, GREM1, MAPK9, SLC9A7, PTCHD3, MRPS30, ARL6, FBXO7, SYP, ATP6V1A, NECAB1, GJD2, ESAM, NRG1, MPP3, PROKR2, VPS13C, MCF2L2, MAP3K9, ZNF705B, SLC45A1, BTBD10, SGK3, SORCS3, MB21D2, KLC2, DGKE, RALYL, FAXC, TEX2, DLGAP4, FASTKD1, NLRP3, FBXO31, CDK5R1, RAB33B, PDE4D, PSMD10, ANKDD1A, CLUH, KHDRBS2, CAMSAP3, GLT1D1, RNLS, TRIM37, CCDC91, PICK1, TRIM67, ASGR1, EPN3, CAMLG, PRKCQ, GAREM1, NRXN1, PPP1CB, DUSP9, ANKRD13C, DPP10, CAMKV, PTGR1, RINL, IGFBP5, CNIH2, RTN4R, SYNC, GRIP2, PANX1, TMEM130, VMP1, NBEA, PCCA, PRRT1, AP1G2, RAB11FIP2, RAB2B, CARMIL3, IMPDH1, ACVR1B, CSGALNACT1, MARCHF9, LRFN5, CDH9, NRROS, POSTN, HSD17B12, RBFOX1, LYNX1, SPINT1, LHFPL4, MAN2A1, MARCHF11, GOLGA7B, GNAZ, TRIM36, CSMD1, KCTD3, ENTHD1, ABHD6, B4GALNT1, ACCS, SLC1A4, DRAXIN, GCKR, ATP6V1C1, EFNA3, TMEM196, RAB3IL1, ATP6V1C2, BMPR1B, CLIP1, EIF4G3, GFPT1, LMTK3, GNAO1, EDA, TRAM1L1, CREB3L1, LARP6, MFN2, TRIM23, CACNG2, NDUFAF4, AKAP7, IFRD1, SYT12, SERTM1, ADGRG2, CYTIP, MAPKAPK5, REG4, PRRG3, PRSS35, GARS1, ALDH1L2, CDHR1, FGF10, CLCN3, PIP4K2B, HTR1F, BDH1, TBC1D23, SCN3A, TAF9, FGF12, ARF5, CBLB, SCUBE1, ADSS2, GFOD1, DCUN1D1, MACROD2, TUB, USP31, PITPNC1, IRGQ, AKT3, TBCB, SPIN2A, PRPS2, NTF3, CDC42EP2, PLCL1, PRICKLE2, ACSL4, EIF4E, TERF2IP, RAB3IP, NAV2, PPP1R3B, NMNAT2, LY6H, CACNA1D, PARP8, SYNE1, ELOVL4, ADAP1, KCNJ9, NEB, CREG2, PTEN, SATB1, HPGD, AMZ2, LONP2, PNMA2, FSIP1, HS1BP3, CHL1, CDH10, FAM81A, MAP3K21, INF2, NRCAM, PFKFB3, SELENOS, LRRFIP2, TCP11L1, PARVB, ACTL6B, ASPHD2, SLC60A1, ST8SIA2, AKAP6, TMEM132A, NT5C1A, PSD2, SMYD3, C2CD2L, TIGAR, ARL2, KIF9, DZANK1, ATP6V1D, CD200, SLC2A13, SBSPON, CPNE2, ANO4, WASF3, SLC23A2, ESM1, RNF125, GRK4, FNDC4, DNAJB11, MLIP, ARPC2, CADPS2, IDH1, RANBP17, NXPH3, GABRG3, SAMTOR, RETREG2, RTN2, WDPCP, ARMCX1, CCSAP, EPHA7, TGM3, PDIA2, KY, ABHD17B, ELMOD1, ALKBH8, THNSL1, FN3K, PSEN2, DGAT2, ARHGAP20, CCNYL1, PALD1, CSDC2, COL14A1, CHRD, OSBPL6, ZNF239, ZFP42, METTL21A, PRSS12, NEFH, SEPTIN6, UBA5, CCDC80, L3MBTL1, SPIRE2, THPO, PPP3CA, PRKRA, SKIL, LIN7A, GNPTAB, CAPN1, ABLIM2, TMEM200A, PDGFA, CR1, STX18, IDH3A, GNB5, ADGRL1, SCN2A, UBE2J1, SLC6A15, ADAMTSL3, ARFGAP3, HSD17B4, EBNA1BP2, CLASP2, LHPP, STRIP1, MAN1A2, RIMS2, GAP43, INSYN1, OSBPL3, MTMR4, SLC35E4, CPEB4, FAM20B, LRRC4C, ELP2, ETNK2, MYRIP, STPG4, TK2, REEP2, MAX, PCDHA1, PPP3R1, CERS4, MYO5A, PDE8A, PCDH11X, FRMPD3, SIAH1, ANKRD46, ATG3, CPLX1, VPS41, TNFSF9, PTDSS1, GPATCH11, MASP1, PRKCA, CAPNS1, GPR63, AMER1, SYNPO, DESI1, LZTS3, MEIS3, CATSPER4, SPRN, ABLIM1, SLC4A10, PPP4R4, TMEM181, KIFC3, FBXL2, TCEA3, CISD1, FIBCD1, SLC16A7, CRMP1, IFIT2, TUBB3, ZNF174, SV2B, HMGCLL1, GABBR1, SACS, PLCD3, STIMATE, QPCTL, LHFPL5, ARG2, LRFN4, RAMP3, FAM78B, TRPC4, RALGAPA1, WDR5B, VAMP2, PDRG1, TTLL7, PDE4A, CCDC85A, EPPK1, SPRY4, PRUNE2, RIMS4, CNKSR1, SCN3B, HCN3, CHRNA7, RFXAP, MAP3K5, FAM131B, SGSM1, RGS9BP, APPL1, SPR, RIC3, KIAA0930, SEC24D, XKR7, PTCD2, WNT7B, SMARCA2, SMAP2, DOK4, ZNF566, PCDH9, FGF9, PTPRO, ADGRL2, CPOX, LINGO1, WDR12, SYT1, TMEM50B, PSMD12, SYT7, ULK2, NMRK1, FAM219A, CACNB3, SCAPER, ALS2CL, MGAT2, RTN4RL2, SLCO4A1, TMEM229B, LCLAT1, CALB1, ZNF793, BTBD8, DYNC1I1, CAMK2N1, SLC25A23, SHANK3, FAM234B, CPNE4, NDFIP1, ENDOD1, ADCK1, PPP1R1A, GCA, SPATS2, CUL2, GRAMD1B, MFAP3L, AMN1, CCNC, RAB35, SYN2, ZNF280B, RAB6B, ARHGAP26, SSR3, GALNT17, LCMT1, FAM241B, UBE2K, SNX32, SYT14, SV2A, NR4A3, ADAM19, PPP2R2C, PIP4P1, CRY2, CADM3, AGGF1, SLC7A3, MRPL34, RASSF2, PRKCZ, PACSIN1, CHST9, TMEM14A, RAB15, STRADB, ARHGAP15, TASP1, CHRM3, NDRG1, AVPR1A, FCGR2B, KRT28, TMEM178B, GUCY1B1, ARL8A, DIPK2A, RAB23, L1CAM, NSMF, ACTR2, CD55, PCLO, MTA3, ADGRB3, PLA2G7, KLHL2, FAM3C, MTCL1, NUCKS1, CEP19, TUSC3, SH3GLB1, PFKFB2, RAB3B, PRKAR1A, INAFM1, KLHDC1, QPCT, FBXO6, RYR3, ERC1, APC, SPATA2, LSM11, DNER, PRKCG, SFXN3, PDZD4, FAT4, DNAJC27, SPIN1, ZMYND11, RABEP1, TDRD3, SCOC, LRRTM3, TSC22D1, AGPAT5, CACNA1G, RTN4, IL1RAP, LANCL2, TM7SF3, FADS6, CASKIN1, CCDC62, YARS1, SYNJ2, SLC7A6, ZC2HC1A, BHLHE40, PSD3, MAPK8IP2, NUDCD3, STXBP6, JPH3, PTPRD, RBFOX3, BIN1, TMEM41B, SPOUT1, CMPK1, SCAMP5, TRNP1, COPRS, RASL10B, PJA2, DPYD, TMEM168, PDP2, LGI2, DUSP7, RABGAP1L, ATG5, SNPH, VLDLR, CCDC166, TMEM271, BDNF, ANKIB1, KCNT2, KDM4C, TRIM7, SCAMP1, IFT52, SLC2A3, NPHP3, SLC1A1, CIB2, KAZN, KRT222, RAB3C, PPFIA3, NRIP1, UBE3D, HTR5A, SOSTDC1, ZFPM2, HAGH, KBTBD3, KCNQ5, RAB12, CLTC, DNAJA2, KCNMA1, ELOC, SYT16, ARHGEF9, ZNF879, GRID1, HIVEP2, IGSF21, CHD5, TSPAN13, CNNM1, TLN2, FAM169A, CYP46A1, GCLC, GALNT18, CHRNE, TMEM59L, SEMA7A, DTNA, TMEM35A, SLC8A2, PRKAG2, XXYLT1, ZNF235, SPTBN1, LMO4, DBNDD1, COQ2, DOCK9, NHERF2, HACD1, WNT10B, ATG4A, PLCH2, OCIAD2, PMM1, RTN3, NLN, IL10RA, OLAH, PPFIA2, MATCAP2, NCAM1, DPPA2, CPEB3, PCSK2, ADAM23, ATF7IP2, ATP1A1, MEF2A, PAK5, CYP51A1, FUNDC2, DIRAS2, NALF1, MSTN, B3GALT1, CPE, TRIM46, FECH, SLC30A9, POMP, LRRTM4, ZCCHC17, PLXNA1, PHF20, HSPH1, CHRNA4, PTPN5, DPP4, LORICRIN, PRICKLE1, COL26A1, KIAA1549L, MPP1, KCND2, LRIF1, REPS2, SEL1L, MINDY3, EPHX4, CDH6, PGM2L1, AGAP3, AHNAK2, PCMT1, ASB13, HOMER1, ZNF804A, BMERB1, IQSEC2, KIF5C, GRIA2, WDR55, CDH7, JAZF1, IL6ST, MSC, NT5DC1, NYAP1, CCDC110, L1TD1, MYLIP, LIMCH1, FSD1, ARHGAP18, PANK1, FBXO17, ANKRD34A, NPTX1, CLSTN2, ATP6V1H, KCNT1, GLRX, ARHGEF17, ADRA1B, RNF152, SEMA3D, ZBBX, WDR41, ATP8A2, TTC3, CLCN2, ME1, GPR137C, PTPRJ, NME8, NLGN1, SPX, GTF2H1, BMAL1, CHAC1, CNKSR2, ATXN7L3, ARMC9, DPYSL5, SSX2IP, GPR21, RFK, PGGT1B, MPV17L, MTPN, DCUN1D5, SLC17A7, AKR1E2, LUM, SLC45A3, TDRD7, MAP9, EHD3, TNK1, NIPA1, R3HDM1, NOL4, BACH2, COA7, WIPF3, CRIM1, TSPAN2, TAB3, CACNA2D3, TWF1, SRGAP2, TIMM23, IGFBP3, FBLIM1, LAMP3, PIP4P2, ZDHHC9, SLC38A9, EPS8, SPINK5, RNF175

Column: 42003_2026_10802_MOESM4_ESM.xlsx-ts_e37CPISVZ_results-Unnamed_12
Genes (1834): IGSF11, ISLR, NNT, ARHGAP19, ANKRD39, EIF4EBP2, ARHGAP10, CYB5D2, CA14, TEAD1, NEMP1, FANCE, CX3CR1, SERP1, RNASET2, DDIT4, ANO5, MOXD1, AMMECR1, BLM, CEP89, PIMREG, KIR2DL5A, GYS1, GAS1, GRIN2C, SRSF6, AIF1, MCM7, MED21, LCAT, DNMT3B, SETD9, CCDC134, AJUBA, QSOX1, PPP1CA, FLNA, RO60, BMP2K, CARHSP1, COL9A1, ZNF532, PCBD1, MFAP2, SP2, TMEM164, COL5A2, CD180, CNOT3, QKI, XRCC2, TESK2, YAP1, SIX3, AURKA, NECAP2, DLX1, IGSF6, FOXH1, GSTM3, MYBL1, PKN3, WDR62, UBE3B, CLIC6, GPANK1, CCNA1, TAF10, CLRN1, TRMT13, KLHL13, IGF2BP1, USP39, NPEPL1, TRIM8, ITPA, EPHX2, ZHX3, SYTL5, MSS51, TIMELESS, CRB2, SMO, DDO, RAN, PDLIM1, MID1IP1, PLA2G4C, ASF1B, TSPAN33, GMPR2, AFAP1L2, NUMA1, TSPAN12, CDC42EP4, HSD17B13, TTI1, TMX1, DUS1L, DBF4B, ERICH2, CSF1R, SLC25A20, TP53, FANCC, RIPOR3, REXO5, EFHD2, DNAH8, RAB8A, CHTF18, CACFD1, TTC23, CDKN2C, NHERF1, DMRT3, SAAL1, VANGL2, CTSZ, KIF20B, PPM1D, CREB3L4, ZNF503, HAUS5, CTC1, TOMM34, DDR1, E2F1, CBFA2T2, FADD, GSTM2, GPRC5C, SOX2, TSEN15, PDGFRL, SOX21, CDC14A, SLC25A13, ZNF34, TMEM98, FANCD2, CRLF3, RALBP1, SASH3, RPA2, RTKN2, EPHB4, CECR2, TP53RK, COX7A1, RAD51B, TEX9, MTHFD1, SESN1, HIF1AN, TMED1, PLK1, SNF8, EML6, RAD18, SIRPA, RRP8, PIH1D1, OAS2, BMP7, MPLKIP, WSCD1, TMPRSS9, FBXW8, FANCG, SYDE1, ETFDH, SEMA6D, DDB2, UNC5D, AAAS, WWTR1, DYNC2H1, GSX1, RAB13, PIF1, EMP3, HEY2, VPS54, MEIS2, SLC6A2, GPR153, AHNAK, MXD4, HAT1, ALPL, PER3, ARHGAP17, BIN3, BTBD17, PHF8, ZIC5, ESCO2, ECT2, TRIM66, TNFRSF11B, DIRAS3, HYKK, SEPTIN2, ST8SIA1, TTK, LPAR4, IFIH1, MYH11, XPNPEP3, PNKD, SNX8, DLX6, NFATC4, CCDC18, CHD6, TMEM220, CCNJL, HMG20B, EHHADH, THSD4, PGF, FIGN, ATG2B, MAPKAPK3, LAPTM5, SEC23B, CEP120, HEATR6, ADPRH, THBS1, HEG1, SMC2, GINS2, ARL6IP6, PRSS41, NTN1, TP53BP2, ABCG1, PDPN, NRK, PLD1, TFB1M, MRPS18A, CCDC50, NRF1, PRKD3, KLC4, SLC35E3, PEPD, FKBP4, VIM, PMCH, LRRC18, CHD2, FZD2, DACH2, CNNM3, ACSS1, MPDZ, CDK2, BUB3, RNF40, ZNF3, CRB1, CPNE1, NINL, SPAG5, PTBP1, P4HA3, DUSP14, IQGAP3, TMEM187, BTBD7, HSD17B10, ING5, RDM1, MCM6, TTC12, PDCD6IP, MICB, RPRD1B, ARHGAP21, BUB1, MARCHF3, PPP1R35, RFC3, KPNB1, MTBP, NOTCH3, ASB1, LSM4, RAD54L, TSPO, DHX38, EYA2, CPNE3, BOC, SYNE2, CCNE1, VAX1, UBE2I, UQCC3, DIAPH3, MUSK, LRBA, GTF3C1, TMEM219, BIRC2, FUS, NDC80, GRN, CDCA7L, ELF1, TRABD, PHYH, H2AX, RBBP8, IQGAP2, CCND2, MYO1B, XAF1, MSN, CPT1A, STAT1, ARHGEF40, TCF12, CENPF, MTUS1, CDK6, CD9, BEND7, TFDP2, CGRRF1, PHIP, PELI2, HSPA1L, AMOT, GADD45G, FAM53B, MYO3A, ZNF521, MSI2, PLK4, INTU, ARAF, FCSK, EPB41L5, FUBP3, SYT10, CASQ1, TAL1, S1PR1, WASF2, MTMR11, HLCS, STK38L, RASEF, POC1A, MMD2, GRAMD1C, TFAP2C, ENAH, TCERG1, SPOCD1, CD74, STX4, DHDDS, SCAMP4, NAALADL2, ZBTB17, FANCM, TMEM26, SMAD5, SETD5, CIB1, DMRTA2, MDM4, CDK1, CEP95, ENTPD3, HHEX, SLC1A3, HCFC1, PARD3B, EFS, PODXL2, INTS4, RBL1, GLCCI1, FAM89A, ADORA3, MFSD8, RCN1, USP49, PAIP2, PAMR1, SCUBE2, CD44, DMAC2, RASSF4, CPA4, GAS2L3, LCA5L, GLYCTK, APOM, SLC2A1, METTL27, ZNF395, GSTP1, AMOTL1, ADGRG1, PROM1, DARS1, TRIM45, PRAG1, SEPTIN8, MAP6D1, POLD2, ONECUT1, PLEKHA7, IFI44, LUC7L, CYP39A1, FCGR3A, MSI1, STC1, RPS21, ZFP36L2, NCKAP1L, SLCO2B1, LFNG, SKAP2, RIF1, AHCY, CTNNA1, NR2E1, GSTZ1, LRP8, HDGF, PTCH1, MAOB, TMEM134, HNRNPM, CENPN, PRKD2, SYNCRIP, PALB2, CAPG, DLX5, SPART, SHKBP1, RHOBTB3, AGTR1, DCT, TMBIM1, ITPRIP, SUCLG2, NRARP, CSF1, HEXB, SOX11, GSTT1, RACGAP1, NADSYN1, TRMT2A, INKA2, LINGO4, MPPE1, ALOX15, ZEB1, NT5E, TAMALIN, ABHD3, PNP, AP3B1, CCDC61, MIIP, RXRG, PRR14, SUMF2, MYORG, RAD51C, ADAMTS6, IRF2, NOP14, UBN2, E2F7, CEP72, PCBP3, DISP3, NOSIP, DCLRE1A, CBX1, HSDL2, TIA1, ECHDC3, INSM1, CREBZF, TCHP, GUSB, TMEM243, PIK3IP1, POLA1, PYGM, GM2A, STX10, MGME1, NES, PCIF1, WNT7A, EZH2, TGFA, C1QL2, LRRN1, ELP5, ESRP2, SLC25A37, CETN3, GIGYF1, KCTD20, RAD54B, TACC3, RFC1, IFT27, OTOG, PARP12, SPPL2B, CHAF1A, CCDC8, ARX, PXN, HGF, FOXN3, FARS2, PPDPF, NFATC2, LDLRAP1, B3GNT5, TTYH2, FKBP5, DIPK1C, CCDC180, ZNF549, HOPX, KIF15, BHLHE41, MCM3, ZNG1A, TOR1AIP1, DDX39A, CRYZ, MOB1A, ACSL1, ALKBH5, CHD9, CHIC2, PPARA, TNFRSF19, SAMSN1, FBXO32, RDH10, F2R, HES4, MIS18BP1, IFITM2, DAP, SLC2A8, ECI2, WDR72, AP4E1, GLDC, TIPE1, MEST, TCF19, DBR1, SNRPB, DIS3L, ALDH4A1, RAP2C, CSRP1, BPIFB4, SDR42E1, LSM14A, WNT5A, SIVA1, THUMPD2, PHF20L1, RHOG, CIP2A, RGS16, HTR1A, CRKL, HNRNPF, TMEM43, NEIL3, SUSD1, ATP10B, CCHCR1, SNRNP25, COL11A1, PIM3, KATNAL2, TRIB1, SRPX, VCAM1, TCF25, SMC1B, NHLRC2, TWSG1, ANP32E, CYYR1, POFUT3, MAPDA, TNFRSF14, TRIM35, GCNT1, MED12, FNDC3B, MBD4, EMC1, FBXW5, RAB34, PRR12, CHD1L, ALDH16A1, SLC25A21, KCNAB3, SLC4A4, NELFA, NKX3-1, NOTCH2, PRIM1, CMTM1, SAMD9, ENPP6, AP3M2, TNFAIP8, ATP9B, ZNF280C, ARFIP1, IL11RA, TIMP1, CREB5, STAT6, CACHD1, PIEZO1, MEX3D, USP44, SCRT2, FOXO1, WDR76, GEMIN4, ZNF536, EML3, HEATR5A, PRTFDC1, PID1, TROAP, PHGDH, UBE2T, ITGB3BP, F3, EIF4A3, ERAP1, BMF, DTWD1, SKP2, LRP4, LGR4, ERVFRD-1, IFT43, TMEM256, MACROH2A1, IPO8, CMTM5, PLAAT3, PBX3, TMEM109, SOX8, EXOSC2, FANCA, R3HCC1L, E2F5, NUP98, NEDD1, GOLIM4, RNF122, RFX5, RHOQ, TAF1, BLNK, ZNF48, CNOT1, STK17A, DUOX2, DLL1, ADAMTS19, ZNF184, GAS2, KIF1C, LRIG1, IL1B, LAMA5, SLFN5, SRXN1, FIS1, NFIB, PCLAF, TPP1, PIM1, BCL2L12, CENPW, SWI5, MBOAT1, PLEKHG1, LMNB1, S100PBP, ELAC1, FRYL, ZNF710, GLI1, PKNOX1, RABL3, NDP, SHPK, SWT1, TUBGCP2, GHDC, PEF1, TRMT112, ISOC1, POGLUT3, SAP30, BAG3, SZRD1, AQP4, ALDH7A1, OTUD7B, TLN1, C1QA, SREK1, TBXAS1, LRP5, ST3GAL6, TRIP10, BAZ2A, AMH, SDC4, NIPAL3, ZHX2, MESD, SMARCA5, HMGXB4, CEP63, STK3, C1QTNF12, NUP93, MCC, FAM181B, EN2, ODF2, PHF21A, COLGALT1, NAPSA, VPS4B, SKA1, BBS4, ATL3, FYCO1, IGSF10, LIPG, MAGI1, BCAN, REST, CDT1, GDPD2, MBD6, ANP32B, DOCK1, PRKAG1, CDC25C, EDAR, TEAD2, ZFYVE26, TMEM138, GADD45A, TFEB, SLIT2, SLC7A2, ASAP1, CYBA, HIRIP3, ARAP1, CEP55, SGO1, LAMA1, DNTTIP1, ATP2B4, ITPR2, MYO1H, SLCO1C1, UBXN8, INTS6L, ANTXR1, OLIG2, B4GALT1, CIT, DHRS12, NFE2L2, ZNFX1, PDGFD, PKN2, UQCC5, TOR1AIP2, FOXO3, PRIMA1, CDK12, BTG2, SPPL2A, MCM5, RBM15, BBX, DUSP16, HEPH, TNC, PTPN13, POFUT1, BUB1B, DNALI1, DHX8, SP9, RGS3, RECQL4, VAMP3, GFAP, ACTR8, TMEM39A, ITGAM, ACTN1, RFTN2, KCNJ10, KNTC1, DTL, TRAF5, INCENP, FOXJ1, CLIC4, CCNE2, RASSF8, NELFCD, TLE1, BRCA1, KLHL24, LMO1, ZCCHC24, CTNNAL1, MTHFR, ASAH1, TMPO, PEA15, BRSK2, KIAA1958, INO80B, HEPACAM, WBP1L, HNRNPA0, BCL2L13, NMI, H1-0, USP28, AP4M1, SNX1, PHC2, CLCC1, CCDC88C, BCAS1, ZSWIM5, FOXO4, IDH2, ANXA4, ANXA5, ITGB5, CCDC102A, MTMR10, PRDM5, UPF3B, CNTRL, EMP1, RCN2, SREBF1, BTG3, NAPEPLD, HGFAC, PLSCR1, WDHD1, DNAJC1, CD82, SRSF4, ZNF764, ZFAND3, GINS4, HSPB1, EVC2, ARHGEF39, DGLUCY, ZWILCH, APCDD1, SHB, KLF15, ELP4, RAB8B, CKAP2L, LDB1, ANGPT1, SPARC, SARDH, HES5, CEP135, PAXBP1, KCNA5, ZBTB39, ATP11B, MTM1, FBXO3, IGDCC3, PHLPP1, HSPB8, CWF19L2, TRIM21, THAP7, SNX17, EPB41L4A, TTC8, DCP1B, SWSAP1, KIF19, PARPBP, ILF3, ESPL1, SLC12A7, PTPN14, TMTC2, DENND1B, CEP250, EVA1C, ATG7, UBE2S, SERAC1, STIL, CHD7, CEP78, JAG1, NDUFA3, SEMA5A, RB1, IRF2BP2, HELLS, TBL1X, GAB1, CUTC, SIX5, PARD3, REM2, JSRP1, PCGF5, GPRC5B, SUV39H1, ATP1A2, LIF, MEGF10, MYO3B, CHST3, CLPB, PAAF1, SEPHS1, CDCA3, TTYH1, ARHGAP27, TAB2, COMMD9, KAT7, LMAN2L, ALG12, CDC45, IRAK1, RFX4, MXD3, PHB2, ZCCHC8, IRX6, DERA, PAG1, DLX2, HDC, HK2, TAFA3, FAM76A, NPC2, RAB7B, MMP14, TOM1L1, AKT1S1, TRUB2, GJA1, MRC2, POLQ, ARHGEF7, EMP2, NCAPD3, RUMY1, ITGA6, KIAA1191, SH3RF1, AP1S2, EOMES, CASKIN2, BTG1, ZFP36L1, BRIP1, CASP7, GXYLT1, DCLK2, ANKRD60, SLC25A18, TMEM132B, MBNL1, DLL3, PPP1R15A, DDX17, TMT1A, MCM4, ERCC8, B4GALT7, SSH2, CYP2R1, RHPN1, SPAG17, OTX2, TIPARP, HPCAL1, ZBTB20, NUP107, NHLH1, NIT2, KIF23, AURKB, GNPDA1, NXN, GINS3, CCDC167, CTF1, SPATA6, UBAP1, RCC2, RFC5, SOX6, RP2, CPSF4, TMPRSS5, KEAP1, TUBGCP5, MANEA, CXXC1, PRKX, FGF1, PRIMPOL, FAM120A, KLF12, CCDC177, CALCOCO1, KANK1, MYO6, JADE3, LRR1, SLC43A3, PSPH, TIGIT, TYMS, GTF2I, NT5DC2, GLI3, MXRA8, MAML2, FEZF1, NPC1, MT3, LRRC51, ITGAV, CBX5, YPEL1, CHEK1, GLI2, GPSM2, HADHB, NUP37, ADHFE1, KIF20A, MID1, CENPT, SLC15A2, MED28, DSN1, PHF19, ANGPTL2, LIFR, TPM4, TIMM50, EDNRB, ACADM, SHCBP1, C1QB, TSEN54, KIFC1, DENND6A, TLCD1, ATP7B, RNF26, ISL1, STX16, IGDCC4, PLAG1, USP1, RPL13, ZC3H12C, SPC25, RAC2, KIF14, FBXO42, SYTL3, HJURP, C1QTNF3, CGAS, SHMT1, KIF27, HDHD5, CBX8, NEK9, MIS18A, DDX39B, TRAF3IP2, ZNF335, TSPAN15, PTPRU, KIF24, DUSP10, SDR39U1, PDGFC, ZCCHC3, FERMT2, RCC1, RTTN, SFR1, COL27A1, GUCA2B, DEPDC1B, ACSF2, MAF1, USP54, PDCD11, KDM5C, POFUT2, PPFIBP2, PALLD, JAM3, RLBP1, PMP22, GIT2, HAUS8, FGFR1, RBM38, PHF21B, EBF1, RASSF9, ZNF608, NQO1, TMEM123, ALKBH3, GAMT, RBBP9, CENPI, TP53I13, LRRC58, AKAP13, TOR3A, MIMS2, SLC39A13, XRCC3, AHCYL1, SNX5, PTPDC1, BBS2, STK38, TBC1D8B, YJU2, APPL2, EAF1, PARVA, MYBL2, TRERF1, SNRNP40, DMD, CENPM, PAM, ORC6, ETV5, SSRP1, PTS, ARHGAP42, CCSER1, SRA1, KIF18B, B3GLCT, SIPA1L1, ELAVL1, STK24, CENPS, SSR1, TET1, HBP1, ADAM17, TMEM94, INTS14, PBK, FAM234A, AGO1, ARSB, KANSL1, TAF1B, SDC1, QSOX2, ASRGL1, RND3, STXBP4, MBNL2, SEPTIN9, COXFA4, CTNNBL1, ARID5A, SVIP, NGFR, PON3, UBALD2, ZNF704, ATM, CREB3L2, DOCK5, PLAT, PLEKHJ1, VGLL4, POLA2, ZNF618, CHEK2, AFG2A, ANKRD6, MOB3B, TFIP11, NDRG2, CENPV, MYT1, P2RY12, CILP, ZIC2, KHNYN, TMEM267, CEP162, PLPP3, NXT2, PNRC2, CD48, DIO2, PCNT, SAE1, DUSP1, EZR, JARID2, KCNE4, PHYKPL, PYGL, ABCD2, LAPTM4B, DDIT4L, ZFHX4, S100A13, SMIM7, PMM2, GPN2, LAPTM4A, PUSL1, MERTK, COG2, PABPC4L, CENPP, GINM1, MLF1, MMS22L, CNTLN, CTBP2, INTS9, COQ5, SECISBP2, ECHDC1, CTNND1, ZNF219, MAPK4, MYO10, MYB, MEPCE, ZXDC, ATAD2, MLLT10, ITM2B, RCOR2, HIGD1B, NUDT1, METTL22, SFRP2, OFD1, RGS10, HES1, FGFR2, CA12, DCK, MRPL23, CCNJ, CDCA7, DEPDC1, KCTD9, ANKRD13A, E2F8, ERAL1, GLDN, SLC4A2, SMAD9, ADCYAP1, RAD21, MFAP4, GEN1, BMPR1A, PABIR2, ZGRF1, CCND1, CNTROB, PLS3, IKBIP, MAP3K7CL, TRIM47, GPR137B, UNC79, PTTG1IP, NCSTN, TGIF1, CRTAC1, CCDC34, PIGP, RECK, HMBOX1, SEMA3B, CEBPG, RNF7, MAVS, MCM8, OSMR, MDFIC, USP40, ITGB8, METTL25, RXRA, GPATCH8, RYK, ANKLE2, SYAP1, SNX3, SEMA5B, PARL, DDAH1, FAAP24, LITAF, CTSA, QRICH1, ATP6V0E1, FZD3, SCN5A, BCL11B, CASC3, SP8, H2AZ2, SIAE, SNRPA, POU3F4, PAFAH2, ALDH1L1, METAP1D, PARD6B, RBPMS, SGPL1, NUP160, EAF2, DENND4C, SPATA13, MEN1, AK2, NABP1, BORA, CDC14B, ASF1A, TMEM209, PLCG1, NELFE, SAPCD2, GKAP1, UGDH, TECR, PCK2, MANSC1, PRX, PRKAB1, DECR1, GINS1, KCNH8, GCNT2, SMC4, P2RX1, EMX2, RPAP1, UNK, PPM1F, DLL4, ACO1, SOX9, NAALAD2, IRF3, PRRT2, OSGEP, CD151, RALGAPA2, NUP214, ZSCAN30, LRRC9, PSRC1, AHSG, HIPK2, RALY, MMRN1, KIF21A, CUL4B, AKAP8, MIPOL1, PTK7, APIP, CDCA8, LTBP3, RPL35A, LIG3, UBE4B, UIMC1, SYPL1, LLGL1, BHLHE23, POLDIP3, CRAMP1, TRIP13, MED12L, CPAMD8, TJAP1, GLB1, KMT5C, CHTOP, ELMO1, FAM117A, NRBP2, CELSR1, GXYLT2, NUP155, NRDE2, DDX3X, PPP2R1B, IGFBPL1, TOP2A, MKRN2, NEK2, DBF4, TIMD4, RNASEH1, PXDN, MYO9B, BACE2, POU2AF3, TBCCD1, INVS, PAX6, ARL4D, TALDO1, ZNF212, BARD1, NEUROD4, LTBR, HPD, NUP85, SALL4, MGARP, MARCKS, STRIP2, ARHGAP11A, FGF19, ROCK1, KIAA1614, CCDC15, SPOPL, AAMDC, CHST14, DNPH1, WIPF1, KNL1, TMEM51, DACH1, TEKT1, IKZF1, MBTD1, IL4I1, ATPSCKMT, NGDN, FCER1A, CASP9, RANBP1, CBFB, FBXL7, PRKRIP1, ST18, INO80C, PPP4C, TESPA1, KIF2C, MAP3K20, INPPL1, PAK4, ADGRB2, CDH24, RPL28, TMEM263, GUF1, RGS18, ZCCHC4, TTF2, KAT2B, ZNF664, NCAPG, DHX40, PTN, CBX2, LIMS2, COASY, ZNF407, RBPJ, ID4, SNRNP70, ZNF470, PDK2, CRYBG3, FBXL14, CLDN19, GPR108, TLR4, POLE, CEP128, ITGB1, ODAD4, LIX1, PREX2, MED24, VEGFC, EXOSC9, SRRM1, THAP9, SP110, ABTB2, RPA1, PRR11, EIF4EBP1, RFC4, CDC25A, FOXN4, P2RY1, ZNF524, PRMT7, PXMP2, ITSN1, SFI1, RUVBL2, CD164, APH1B, CCNF, LBR, DRC8, SEPTIN10, MRPL4, POC1B, PHKA1, DGCR2, HAVCR2, SLC8B1, KANSL1L, MLEC, MELK, CHPT1, TANC1, TMEM170A, EFHB, TRIM56, CDK5RAP2, GREB1, SPI1, CTU2, GPT2, MAP3K1, NCAPG2, SFRP1, PLCE1, TACC1, RELA, NINJ1, SKIDA1, MYH14, SLC9A4, STAT5A, CPQ, PRKCD, ZNF646, STAT3, CCDC77, HMBS, FRMD5, PPP1R15B, MINDY2, STAT5B, PDGFRB, BUD23, PIK3CA, OAF, SMAD4, PLOD2, PRPF8, ZSWIM6, PLCD4, SERPINH1, ABT1, DOCK2, RMI2, FDXR, TM9SF2, SLC15A4, POLG, BCKDHA, MREG, TTLL4, GPX8, KDM3A, MINDY1, PDK4, EGFR, DGKA, TUBD1, S100A6, TM6SF2, NANP, HUNK, DMRTA1, CCDC171, RBM23, TK1, KDM5A, GBGT1, SALL1, WRAP73, SUN2, CAPN3, FREM2, FRMD8, LEMD2, ZNF703, SPC24, EEIG1, CENPL, AADAT, MFNG, FSTL5, CRABP1, PRSS16, LTO1, HNRNPAB, CD53, GRAMD2B, CENPE, GEMIN5, FPGT, REEP3, FKBP10, ALMS1, PNRC1, ABCA1, SASS6, EFNB1, RPL34, DPF3, POLE3, GSTM1, UHRF1, ANKFN1, LRWD1, PRDX4, SAMD4A, INHBB, GTSE1, PTGR3, ADI1, PTX3, ASCL1, CAGE1, RDX, RND2, FZD8, SLX4IP, PDYN, TJP1, BRD2, KIF18A, TOMM40, BCDIN3D, SP1, PALS1, HIBADH, TRIM5, KIF11, E2F2, FAAP20, LRTM3, CTSC, GOLPH3, RNASEH2B, STON2, HEMK1, ARHGEF26, SMOX, DHX35, PRDM16, PPP1R36, RBP1, ABHD4, SMOC1, DBI, HMGN3, PIK3R3, B3GALNT2, CDKN3, ILKAP, ZNF154, FGFR3, PPID, NKX2-3, NEK7, SRSF9, SLC39A1, ZNF70, HAUS4, OLFML2A, AAMP, APLF, SDC2, TJP2, BAZ1A, NCAPH2, HES6, SP3, TMEM97, LGALS3, TIAM1, HSPA14, TWNK, CCNB2, BCL2L11, CDK4, BRCA2, RHOJ, ELN, RAD51, P2RX4, FOXP4, LYN, AASS, GPR37L1, ZNF474, ERI1, BUD13, MTERF1, DCBLD2, SMPD2, PLEKHG3, AKNA, RHBDD1, CHRDL1, TAB1, ZBED3, TRIM41, MEIS1, PSAT1, TCF7L1, PENK, CKS1B, IFT81, SLC14A1, UBR2, SOX1, CALD1, IRF8, RASGEF1B, FBXO43, EGFLAM, CYTL1, BMP3, PLCB3, TCF7L2, MCM10, MCM2, SGO2, GPX3, GLUL, ZNF438, HINFP, CENPA, ZSCAN29, PIGG, ATAD5, CXCL12
